Source: Rummagene, which extracts columns of genes from supplementary tables. Genes are given as human symbols even where the study used another organism, and not in the table's order.

Genes (33): PITX2, CCNA1, CCR7, HELLS, CNTFR, HGF, INHBB, JAG2, H3-3A, PLA2G2A, FOXO4, STAT1, TNC, BAMBI, NOS3, MET, CD8A, GDF6, DNMT1, CXCL9, H3C2, TGFBR2, CACNA1H, INHBA, MAP3K1, BMP7, MAPK12, ITGB6, LRP2, CD3D, CDC7, MSH6, BMP5
Column: biomedicines-09-01474.nxml--Gene_Name
Caption: 33 differentially expressed genes (DEG) with an adjusted FDR < 0.05, as presented in **Table 2**  Differentially expressed genes between complete hydatidiform mole and postmolar choriocarcinoma samples (FDR < 0.05)BMP5BMP7CDC7CNTFRDNMT1GDF6HGFINHBALRP2NOS3PITX2BAMBICACNA1HCCNA1CD8AFOXO4HELLSMETTGFBR2TNCH3F3AJAG2MAPK12PLA2G2AHIST1H3BINHBBMAP3K1MSH6STAT1CCR7CD3DCXCL9ITGB6

Paper: PMC8533618
